Paper: PMC10773130 (part 1 of 3)
Gene lists read by software from the paper's tables and supplementary files (Rummagene). Names were converted to human gene symbols, whatever the organism studied; row order is not kept.

Column: 40364_2023_554_MOESM3_ESM.xlsx-HCC_SRT-symbol
Caption: noncoding RNAs, with approximately half of them being novel transcripts (Fig. 2e and Table **S3**)  Supplementary Material 3
Genes (1802): A1CF, AAR2, ABCB4, ABCB9, ABCC10, ABCC4, ABCC6, ABCG1, ABCG5, ABCG8, ABHD12, ABHD3, ABI1, ABLIM1, ABLIM3, ACBD4, ACBD5, ACIN1, ACLY, ACOX1, ACP1, ACP5, ACSL4, ACSL5, ACSM1, ACSM5, ACSS1, ACTG2, ACTL8, ACTR1B, ADA, ADAM15, ADAM23, ADAMDEC1, ADAR, ADCK1, ADCY4, ADD1, ADGRG1, ADGRG2, ADHFE1, ADK, ADPRHL1, AFDN, AFM, AFP, AGAP4, AGK, AGPAT3, AGXT, AHNAK, AHNAK2, AIRIM, AJUBA, AK4, AK8, AKAP13, AKNA, AKR1A1, AKR1B10, AKR1C2, AKR1C3, AKT2, AKTIP, ALB, ALDH3A1, ALG1, ALKBH2, ALPG, ALPI, AMBRA1, AMDHD2, AMPD2, ANAPC15, ANGPT2, ANKHD1-EIF4EBP3, ANKRD27, ANKRD33, ANKRD65, ANKS3, ANKZF1, ANLN, ANO10, ANXA2, AOPEP, AOX1, AP2B1, AP3M2, AP4M1, AP5Z1, APAF1, APBB1, APEX1, APLP1, APLP2, APMAP, APOBEC3B, APOL3, APP, APTX, AQP10, ARAP1, ARFGAP1, ARFGAP2, ARFIP1, ARFRP1, ARHGAP12, ARHGAP33, ARHGAP4, ARHGAP45, ARHGEF10L, ARHGEF16, ARHGEF18, ARHGEF2, ARHGEF28, ARHGEF3, ARHGEF7, ARID3A, ARID3B, ARL6IP4, ARMC6, ARMC8, ARMC9, ARMCX5-GPRASP2, ARMH2, ARNT, ARPC1B, ARSA, ASAH2, ASAP3, ASB3, ASB9, ASDURF, ASGR2, ASNS, ASPH, ASPHD1, ASPSCR1, ATF6B, ATF7IP2, ATG10, ATG12, ATG13, ATG16L1, ATG7, ATOSB, ATOX1, ATP1A1, ATP1A4, ATP2B2, ATP2C1, ATP5MF, ATP6V0B, ATP6V0D2, ATP8B1, ATXN2, AURKA, AURKB, AVL9, AXDND1, B3GNT3, B3GNT5, B4GALNT1, B4GALT2, B4GALT3, B4GALT7, BAAT, BABAM2, BAG6, BAIAP2, BAIAP2L2, BCAN, BCAP31, BCAS1, BCAT1, BCAT2, BCL2L14, BCLAF1, BECN1, BEST1, BEX3, BID, BIRC5, BKGD, BLOC1S6, BLTP2, BLVRA, BMP1, BOP1, BORA, BPIFA1, BRAT1, BRIP1, BRME1, BROX, BSG, BTAF1, BTBD2, BTN2A1, BTN2A2, BTNL3, BTNL8, BUB1B, BUD31, C19orf25, C1QTNF6, C1R, C20orf204, C2orf42, C4A, C5orf22, C8orf33, CABYR, CACNB3, CAD, CALD1, CALU, CAMK2G, CANT1, CAP2, CAPG, CAPN1, CARS1, CASP8, CAV1, CBLB, CBX1, CCAR2, CCDC107, CCDC124, CCDC187, CCDC24, CCDC40, CCDC77, CCHCR1, CCL25, CCL28, CCNA2, CCNB1, CCNE1, CCNE2, CCNO, CCR3, CCR6, CCR8, CCT6A, CD109, CD200, CD24, CD276, CD36, CD44, CD59, CD8B2, CDC16, CDC20, CDC25A, CDC25C, CDC27, CDC42, CDC45, CDC50A, CDC6, CDC7, CDCA2, CDCA3, CDCA5, CDCA7, CDCA7L, CDCA8, CDH17, CDH23, CDHR5, CDK18, CDK5RAP1, CDK5RAP2, CDKN2A, CDKN3, CDPF1, CEACAM20, CEMIP, CENPA, CENPK, CENPL, CENPM, CENPO, CENPU, CENPX, CEP131, CEP152, CEP250, CEP290, CEP57, CEP78, CERS1, CERS4, CES1, CFHR1, CFI, CFLAR, CGNL1, CHAC2, CHAF1B, CHD1L, CHD9, CHEK1, CHFR, CHIT1, CHMP7, CHODL, CHTF8, CIART, CIP2A, CKAP2, CKMT1A, CKMT1B, CLASRP, CLCC1, CLDN19, CLDN7, CLDND1, CLIC1, CLIP1, CLN6, CNDP2, CNOT3, CNOT8, CNST, CNTD1, CNTNAP3, COCH, COG1, COL11A1, COL24A1, COL2A1, COL9A2, COP1, COPA, COPS7B, COQ8B, CORO1B, COX7B2, COXFA4L2, CP, CPLX2, CPNE1, CPNE3, CPQ, CPSF1, CRACR2B, CRELD2, CRYBG2, CRYZL2P-SEC16B, CS, CSAG1, CSAG2, CSAG3, CSE1L, CSRNP1, CST1, CSTF1, CSTPP1, CTBP1, CTHRC1, CTNND1, CTNS, CTPS1, CTSB, CTSS, CTTN, CUL1, CUL7, CXCR3, CYB561A3, CYB5R3, CYBC1, CYC1, CYFIP1, CYP17A1, CYP19A1, CYP2A7, CYP2C9, CYP2S1, CYP4F22, CYP4F3, CYREN, CYRIB, DAB1, DAB2, DAG1, DALRD3, DAXX, DBF4B, DBNDD1, DCAF11, DCAF6, DCAF8, DCDC2, DDHD1, DDIAS, DDR1, DDX11, DDX39A, DDX5, DDX6, DEDD, DEDD2, DEF8, DEK, DENND10, DENND2B, DEPDC1B, DERA, DGCR2, DGKG, DHCR24, DHCR7, DHPS, DHRS4L2, DHX33, DHX38, DIP2A, DKK1, DLC1, DLGAP4, DLGAP5, DLK1, DMAC2L, DMAP1, DMC1, DNAJC7, DNMT3A, DNTTIP2, DOCK6, DOK4, DPEP1, DPP3, DPP4, DQX1, DRG2, DRGX, DSN1, DTL, DTNA, DTX2, DTX3, DUOXA2, DUSP22, DXO, DYDC2, DYNC2I2, DYNLL1, DZIP1L, E2F1, E2F8, E4F1, EBF2, ECE1, ECT2, EDARADD, EDC4, EDEM2, EEF1D, EEF2KMT, EGLN3, EHBP1, EIF2B4, EIF2D, EIF3C, EIF4B, EIF4G1, EIF4G2, EIPR1, ELMO1, ELMO2, ELOC, ELOVL1, ELOVL3, ELP2, ELP5, EMC1, EME1, EML4, ENO1, ENPP1, ENPP2, ENTPD1, ENTPD6, ENTREP3, EP400, EPB41L2, EPHB4, EPHX1, EPHX4, EPRS1, EPS8L3, ERAL1, ERAP1, ERBB3, ERCC2, ERCC6L, ERF, ERGIC3, ERI3, ESM1, ESPL1, ETV4, EWSR1, EXD2, EXO1, EXO5, EXOC7, EXOG, EZH2, F5, FAAP100, FADS2, FAM111A, FAM111B, FAM114A1, FAM133A, FAM13A, FAM178B, FAM219A, FAM219B, FAM222B, FAM234A, FAM3A, FAM3B, FAM53A, FANCA, FANCI, FANCL, FAP, FARSB, FBL, FBLIM1, FBXO44, FBXW5, FCER1A, FCGR1A, FCGR2A, FCGR2B, FDFT1, FDPS, FEM1B, FER, FES, FETUB, FEZF1, FGB, FGF4, FGFR4, FGGY, FHIP1B, FHL3, FIGNL1, FKBP10, FLAD1, FLCN, FLNB, FLOT1, FLOT2, FMO1, FMO5, FN1, FNDC3B, FOXM1, FOXP1, FOXRED2, FRMD8, FTSJ1, FUT2, G3BP1, G6PD, GABPB1, GABRA2, GABRD, GABRE, GABRP, GAGE12C, GAGE12F, GAGE2A, GAL3ST1, GALE, GALNT18, GAS2L3, GBA1, GC, GCDH, GCGR, GCNT3, GGA3, GGNBP2, GHRHR, GJA10, GJB1, GK, GLE1, GLMP, GLUL, GMEB1, GMNN, GMPR2, GNA12, GNAI2, GNAL, GNB1L, GNG4, GNL3, GNPDA1, GNPTG, GOLGA2, GOLIM4, GOLPH3L, GORAB, GOSR2, GPAA1, GPAM, GPANK1, GPATCH4, GPBP1, GPBP1L1, GPC3, GPHRA, GPHRB, GPR146, GPR161, GPRASP2, GPRASP3, GPS1, GRAMD1C, GRIN2A, GRINA, GRN, GSAP, GSDME, GSN, GSTO1, GTF2H2, GTF2H2C, GTF2IRD1, GTF3C2, GUCY2C, GUK1, HACD3, HACL2, HADHB, HAL, HAPLN3, HDAC11, HDAC5, HDAC6, HDAC7, HDAC8, HDLBP, HEATR5A, HECTD3, HELLS, HEMK1, HEXA, HEXB, HEY1, HGD, HGS, HIC2, HID1, HINT1, HJURP, HKDC1, HLA-A, HM13, HMGA1, HMGN1, HMGN3, HMGXB4, HMMR, HNF1A, HNRNPA2B1, HNRNPC, HNRNPF, HNRNPH3, HNRNPK, HNRNPM, HNRNPUL1, HOOK2, HOXA10, HOXA3, HOXA9, HOXB13, HOXB9, HOXC5, HOXC9, HOXD1, HOXD9, HP1BP3, HPR, HPS1, HPS3, HPS5, HROB, HS3ST2, HS6ST1, HSD17B2, HSD17B6, HSD3B7, HSF1, HSPA5, HSPA9, HSPG2, HYAL3, HYOU1, IDH3B, IDS, IFFO1, IFRD2, IFT56, IGBP1, IGF2BP1, IGSF1, IGSF23, IGSF3, IGSF8, IKBKE, IKBKG, IL17D, IL17RB, IL17RE, IL1R2, IL1RAP, IL32, INAVA, INHBA, INSIG2, INTS9, IP6K1, IP6K2, IPO4, IQCE, IRAK4, IRX6, ISX, ITGAL, ITGAM, ITGBL1, ITIH1, ITIH3, ITPR1, IWS1, JADE2, JMJD4, JUP, KANK1, KANK2, KANSL1, KANSL3, KCNAB2, KCNK9, KCNU1, KDELR3, KDF1, KEL, KHDC4, KIAA0319L, KIF12, KIF18A, KIF20A, KIF23, KIF2C, KIF4A, KIFC1, KLB, KLC1, KLC2, KLHL13, KLHL22, KLHL35, KMT5C, KNL1, KPNA7, KRABD3, KRT12, KRT13, KRT20, KRT8, KXD1, LAIR1, LAMB3, LAPTM5, LAS1L, LBR, LCN2, LDLRAP1, LEF1, LGALS3, LGALS3BP, LGALS4, LGALS7, LGALS8, LGALS9, LGR6, LIG1, LIG3, LIN52, LIX1, LMBR1L, LMF2, LMO7, LOC728743, LOXL4, LPP, LRIG2, LRRC20, LRRC42, LRRC8A, LRRFIP1, LSM14B, LSS, LTO1, LUZP1, LY6H, LYPLA2, LYRM1, LYSMD4, LZIC, LZTS2, MAB21L4, MADD, MAGEA1, MAGEA12, MAGEA2, MAGEA2B, MAGEA3, MAGEA6, MAGEA8, MAGEB1, MAGEB17, MAGEB2, MAGEC2, MAGED2, MAGED4B, MAGIX, MAL2, MAMLD1, MAN2B1, MAP2, MAP3K11, MAPK12, MAPKAPK2, MAPRE1, MAPT, MARCHF7, MARS1, MATN3, MATR3, MBD5, MBNL3, MCM10, MCM3, MCM4, MCM6, MCOLN1, MCRS1, MCTS2, MDK, ME3, MED15, MED16, MED20, MED24, MEF2A, MELK, MEOX1, MEP1A, MEST, METAP1D, METTL13, METTL2A, METTL4, MFF, MGAT1, MGRN1, MICA, MICB, MICU1, MID1, MIEF1, MIER2, MIF4GD, MIIP, MINK1, MITF, MKI67, MKNK1, MKRN2, MKRN3, MLIP, MLPH, MLST8, MLXIPL, MMP11, MMP12, MMP13, MMP3, MND1, MNMIP1, MNS1, MORF4L2, MPP2, MPZL1, MPZL2, MRAP2, MRC1, MRPL55, MSANTD3, MSL3, MSTO1, MTARC2, MTERF4, MTFR1, MTFR2, MTG1, MTHFSD, MTMR11, MTMR2, MTMR4, MTR, MTSS1, MTX2, MVP, MXD3, MYBPC1, MYLK, MYO18A, MYO19, N4BP2L1, N4BP2L2, NAA11, NAA60, NAALADL1, NADK, NAP1L1, NAP1L4, NAPA, NAPEPLD, NARF, NAT9, NAV3, NAXD, NBPF10, NBPF11, NBPF15, NBPF20, NBPF26, NBPF9, NCALD, NCAPG, NCAPH, NCAPH2, NCDN, NCF2, NCK2, NCKIPSD, NCSTN, NDE1, NDEL1, NDRG1, NDST1, NEB, NECTIN4, NEDD4, NEDD4L, NEIL3, NEK2, NELFA, NELFCD, NELFE, NELL2, NFE2L1, NFIC, NFX1, NGLY1, NIT1, NME6, NMI, NONO, NOS1AP, NOSIP, NOTCH4, NOX4, NPB, NPC1, NPIPA9, NPL, NPM2, NPNT, NPRL2, NPRL3, NQO1, NR0B1, NR1I3, NR2C2AP, NRDC, NREP, NRM, NRP1, NSMCE2, NT5C, NT5C2, NTAQ1, NTHL1, NTRK1, NUB1, NUCB1, NUCLEOLIN, NUDT1, NUDT17, NUF2, NUMA1, NUMB, NUP214, NUP62, NUP85, NUSAP1, NVL, NXT2, ODF2, OGDH, OGFOD2, OLFML2B, OPA1, OR14J1, ORC1, ORC4, ORC6, OS9, OSBPL6, OSBPL7, OSGEPL1, OSR2, OTUD6B, P3H4, P4HA2, P4HB, PABIR2, PABPC1, PACSIN2, PAEP, PAGE2, PAGE4, PAK1, PALD1, PALM2AKAP2, PARP12, PARP2, PARP3, PARPBP, PATZ1, PBK, PBXIP1, PC, PCBP4, PCCA, PCGF6, PCIF1, PCK2, PCM1, PCSK9, PDCL, PDIA2, PDP1, PDZK1, PEA15, PECAM1, PEG10, PES1, PEX1, PFKL, PFKM, PGAP3, PGC, PGK1, PGS1, PHAF1, PHB1, PHB2, PHC3, PHLDB1, PHLDB3, PHPT1, PHYHD1, PI4KB, PIAS1, PIAS3, PIDD1, PIEZO2, PIF1, PIGT, PIK3C3, PIMREG, PIP5K1A, PISD, PITPNB, PJA1, PKLR, PKM, PKMYT1, PLA2G2A, PLA2G3, PLA2G4C, PLA2G6, PLCXD1, PLD3, PLEKHA6, PLEKHA7, PLEKHG3, PLEKHS1, PLK1, PLOD1, PLOD3, PLPP2, PLPPR2, PLXDC1, PLXNB2, PMM2, PNCK, PNMA3, POC1B, PODXL, POF1B, POLD1, POLDIP3, POLE3, POLR1C, POLR2J2, POLR2J3, POLRMT, POMT1, POP5, POR, PORCN, POU2AF3, PPARD, PPARGC1A, PPDPF, PPIE, PPIL2, PPP1R13L, PPP1R14D, PPP1R16A, PPP1R18, PPP1R1B, PPP1R7, PPP2R1B, PPP2R2C, PPP5C, PPP6R2, PPP6R3, PRAME, PRAMEF25, PRAMEF27, PRAMEF4, PRAMEF7, PRAMEF8, PRAMEF9, PRC1, PRCC, PREB, PRIM2, PRKAB1, PRKAB2, PRKCSH, PRKDC, PRPF3, PRPF31, PRPF6, PRPSAP1, PRPSAP2, PRR3, PRR5, PRRC1, PRXL2B, PSEN1, PSMC3, PSMC3IP, PSMD1, PSMD2, PSMD4, PSPC1, PSRC1, PSTK, PTAFR, PTBP2, PTK2, PTK7, PTP4A1, PTP4A3, PTPN1, PTPN23, PTPRE, PUF60, PUM1, PXN, PYCR1, PYGB, PYGO2, R3HDM1, RAB11FIP4, RAB29, RAB34, RAB3B, RAB3IP, RAB43, RAB5B, RAB7B, RABEPK, RABL2B, RACGAP1, RAD21, RAD51, RAD51AP1, RAD54B, RAI14, RALY, RAMP1, RANGAP1, RAP1GAP, RASAL1, RASSF4, RBBP8, RBIS, RBM17, RBM19, RBM22, RBM3, RBM39, RBM4, RBM41, RBM42, RBM5, RBMS1, RBMX, RBMY1A1, RBMY1E, RBP2, RCBTB1, RCC1, RCE1, RCHY1, RCOR3, RECQL4, REG3A, RELA, RELB, REST, REXO5, RFC4, RFTN1, RFX5, RGS12, RGS5, RHBDF2, RHBG, RHCG, RIC8A, RIC8B, RIMOC1, RIOX2, RNF14, RNF185, RNF207, RNF213, RNF220, RNF24, RNF4, RNF40, RNF41, RNF43, RNGTT, RNH1, RNPS1, RO60, ROR2, RPL19, RPL7A, RPL7L1, RPLP0, RPN2, RPP40, RPS10, RPS6KB2, RPTOR, RPUSD1, RPUSD3, RPUSD4, RRM2, RSPH1, RSRC2, RTKN2, RTL9, RUMY1, RUMY2, RUMY3, RUMY4, RUSF1, S100A1, SAE1, SALL4, SAMD10, SASH1, SCAMP3, SCAMP5, SCAP, SCARA3, SCD, SCFD1, SCN4B, SCO2, SCP2, SCRN2, SCYL2, SDC1, SEC23B, SEC31A, SEC61A2, SELENOP, SEMA3B, SEMA3E, SEMA4F, SEMA4G, SEPTIN2, SEPTIN6, SEPTIN7, SEPTIN9, SERINC2, SERPINA5, SERPINA7, SERPINH1, SERPINI1, SETDB1, SEZ6, SEZ6L2, SFI1, SFXN1, SGCE, SGK2, SH2D3C, SHC1, SHISA5, SHKBP1, SHLD2, SHMT2, SINHCAF, SIRAL2, SIRPA, SIRT7, SIX1, SKA3, SLAMF8, SLBP, SLC11A2, SLC12A4, SLC12A8, SLC12A9, SLC16A1, SLC16A3, SLC17A3, SLC17A9, SLC19A1, SLC1A3, SLC1A5, SLC1A7, SLC22A11, SLC22A12, SLC22A7, SLC25A19, SLC25A39, SLC25A44, SLC26A11, SLC26A6, SLC29A1, SLC29A2, SLC29A3, SLC2A1, SLC2A14, SLC2A2, SLC2A6, SLC2A8, SLC30A3, SLC35A3, SLC36A1, SLC37A1, SLC37A4, SLC38A1, SLC38A10, SLC38A12, SLC38A6, SLC38A9, SLC39A10, SLC39A11, SLC39A14, SLC39A4, SLC3A2, SLC41A3, SLC44A3, SLC46A1, SLC4A11, SLC52A2, SLC52A3, SLC5A11, SLC5A6, SLC5A9, SLC67A1, SLC68A1, SLC6A12, SLC75A1, SLC7A10, SLC7A11, SLC7A5, SLC7A9, SLC9D1, SLCO1B1, SLCO2B1, SMAD5, SMAP2, SMARCB1, SMG7, SMIM15, SMN2, SMTN, SMUG1, SNAP25, SNAP47, SNCAIP, SNCG, SND1, SNX13, SNX14, SNX17, SNX21, SOAT2, SOD2, SORBS1, SORBS2, SORD, SP100, SPATA20, SPDEF, SPECC1L, SPHK1, SPHK2, SPINK1, SPINT1, SPNS1, SPON2, SPP1, SPPL2A, SPPL2B, SPRED2, SPTAN1, SPX, SQSTM1, SRBD1, SRC, SRCAP, SRGAP2B, SRP9, SRPK1, SRSF11, SRSF2, SRSF7, SSBP4, SSH3, SSR2, SSUH2, SSX1, SSX2, SSX2IP, SSX4, SSX4B, ST3GAL1, ST3GAL3, ST3GAL4, STAMBP, STAP2, STARD3, STAT3, STC2, STEAP1B, STIP1, STK24, STK25, STK36, STK38, STOML2, STPG1, STRIP2, STT3A, STX1A, STYXL1, SUB1, SUGP2, SULF2, SULT1C2, SULT1C3, SUMF1, SUMF2, SUN1, SUPT4H1, SUPT5H, SUV39H1, SYMPK, SYNCRIP, SYNGR2, SYT3, SYT8, TACC2, TACC3, TAF6, TAFA4, TAFAZZIN, TAGLN2, TAMM41, TAPBP, TARBP1, TATDN1, TBC1D14, TBC1D15, TBC1D22A, TBC1D24, TBC1D31, TBC1D5, TBC1D7, TBCCD1, TBCE, TBP, TBX15, TBX4, TCEA1, TCF19, TCIRG1, TDRKH, TEAD2, TECR, TEDC1, TEDC2, TELO2, TEX13C, TFDP1, TFDP2, TFG, TFR2, THBS2, THBS4, THNSL2, THOC1, THRAP3, THSD1, TIMELESS, TIMM17B, TINAG, TJAP1, TK1, TKFC, TLCD5, TLDC2, TLR10, TM7SF2, TMBIM6, TMCO4, TMEM106C, TMEM119, TMEM143, TMEM14B, TMEM14C, TMEM161A, TMEM176A, TMEM185A, TMEM201, TMEM219, TMEM229B, TMEM237, TMEM243, TMEM39B, TMEM45B, TMEM51, TMEM59, TMEM63A, TMEM63B, TMEM69, TMEM94, TMPRSS3, TMSB15A, TMUB2, TMX2, TNFRSF12A, TNFRSF19, TNFSF4, TNIP1, TNNT1, TNPO2, TOM1, TOM1L1, TOMM40, TOMM40L, TOP3B, TOR3A, TP73, TPCN1, TPCN2, TPD52, TPGS2, TPM1, TPM2, TPM3, TPP1, TPRA1, TPX2, TRA2A, TRABD, TRAF2, TRAM1, TRAPPC13, TRAPPC6A, TRIM16, TRIM26, TRIM31, TRIM40, TRIM52, TRIM71, TRIP13, TRMT1, TROAP, TRPM8, TSC1, TSEN54, TSN, TSPAN7, TSPAN8, TSPY10, TSPY2, TSPY3, TTC13, TTC39A, TTC6, TTF2, TTK, TTLL5, TUBA1B, TUBAL3, TUBB3, TUBB4A, TUBG2, TUBGCP3, TXLNA, TXNRD1, TYK2, TYMP, UBA1, UBA7, UBAC2, UBAP2, UBAP2L, UBC, UBE2E1, UBE2G2, UBE2I, UBE2T, UBE3B, UBL7, UBXN11, UCHL5, UFD1, UGDH, UGP2, UGT2B28, UGT2B7, UHRF1, ULK3, ULK4, UMAD1, UNC13C, UNC5CL, UNKL, UPK3A, UQCC1, UQCRC1, UROS, USB1, USP10, USP11, USP19, USP47, VCAM1, VCP, VEZT, VMP1, VNN2, VPS13A, VPS35L, VPS37A, VPS37C, VPS50, VPS51, VPS52, VRK2, VRK3, VTN, WARS1, WASF1, WASHC2A, WASHC2C, WASHC5, WDR13, WDR25, WDR45, WDR45B, WDR47, WDR62, WDR72, WDR73, WFDC10A, WHRN, WIPF2, WNK4, WWP2, XAGE1A, XAGE1B, XPNPEP1, XRCC3, XRCC5, XRCC6, XYLB, XYLT2, YARS1, YEATS4, YIPF1, YIPF3, YPEL5, YTHDF2, YY1AP1, ZBED5, ZBTB20, ZBTB38, ZC3H3, ZCCHC12, ZCCHC7, ZDHHC6, ZDHHC9, ZFAND1, ZFP64, ZFP69B, ZFR, ZFX, ZFYVE27, ZGPAT, ZIC4, ZMIZ2, ZMYM3, ZNF143, ZNF146, ZNF185, ZNF197, ZNF217, ZNF227, ZNF236, ZNF239, ZNF266, ZNF277, ZNF292, ZNF302, ZNF333, ZNF419, ZNF473, ZNF496, ZNF512, ZNF544, ZNF57, ZNF573, ZNF576, ZNF605, ZNF644, ZNF655, ZNF664, ZNF687, ZNF692, ZNF7, ZNF74, ZNF76, ZNF773, ZNF780A, ZNF786, ZNF789, ZNF79, ZNF839, ZNG1E, ZP3, ZPLD1, ZSCAN31, ZSCAN32, ZWINT, ZYX

Column: 40364_2023_554_MOESM3_ESM.xlsx-HCC_NT_SRT-symbol
Caption: noncoding RNAs, with approximately half of them being novel transcripts (Fig. 2e and Table **S3**)  Supplementary Material 3
Genes (482): A2M, AADAT, ABCD3, ABCG5, ABTB3, ACAA2, ACAT1, ACD, ACE2, ACMSD, ACOT12, ACOX2, ACSL1, ACSL5, ACSM2A, ACSM2B, ACSM5, ACVR2B, ADAMTS13, ADCY1, ADGRA3, ADGRG6, ADGRG7, ADH1A, ADH1B, ADH1C, ADH4, ADRA1A, AFM, AGXT, AIFM2, AKAP7, AKR1C3, AKR1C4, AKR1C8, AKR1D1, ALB, ALDH4A1, ALDOB, ALG9, ALPL, AMFR, ANKRD55, AOPEP, APOA1, APOA5, APOF, ARG1, ARHGEF26, ARMC6, ARSL, ASGR1, ASGR2, ASPG, ASPH, ASS1, ATOSA, AZGP1, BAIAP2, BBOX1, BCHE, BCO2, BMP10, BMP5, BMPER, C1QTNF1, C1R, C3, C3orf85, C4BPA, C6, C8B, C9, CA5A, CAPN3, CARMIL3, CBS, CCL14, CCL23, CCN1, CD5L, CD81, CDH23, CDHR2, CDHR5, CDK10, CEACAM4, CES1, CES3, CETP, CFP, CHRD, CLDN10, CLDN2, CLEC1B, CLEC4G, CLEC4M, CLPTM1L, CLTRN, CMBL, CNDP1, CNTN3, COL23A1, COLEC10, COMT, CP, CPS1, CRAT, CRHBP, CRYL1, CRYZL2P-SEC16B, CSAD, CTIF, CXCL14, CYP1A2, CYP26A1, CYP2A6, CYP2B6, CYP2C8, CYP2C9, CYP2D6, CYP2D7, CYP2E1, CYP39A1, CYP3A4, CYP3A43, CYP3A5, CYP3A7, CYP3A7-CYP3A51P, CYP4A11, CYP4A22, CYP4F2, D2HGDH, DAB1, DBH, DCN, DCUN1D4, DCXR, DDX3X, DEFA1B, DEFA3, DENND2B, DEPDC7, DHODH, DMGDH, DNASE1L3, DPT, DYNC1LI2, DYNC2I2, EBNA1BP2, ECHDC2, EEIG1, EHBP1, EIPR1, ENO3, EPS8L2, ERG, ERGIC1, ERLIN1, ESD, ESPN, ESRP2, ETNK2, EXOC3L4, EYA2, F12, FAAH2, FAH, FAM163B, FAM180A, FBP1, FCGR3B, FCN2, FCN3, FCRL6, FETUB, FGB, FGG, FGGY, FMO3, FMO5, FOLH1, FOS, FOSB, FPGS, FTCD, FXYD1, FXYD6, G3BP2, G6PC1, GATA4, GBP1, GCGR, GCKR, GDF2, GDPD4, GFRA1, GGACT, GGT5, GHR, GJB3, GLO1, GLS2, GLT1D1, GLYAT, GLYATL1, GLYCTK, GMDS, GNAO1, GNE, GNMT, GOLGA6B, GPHN, GPRC5C, GRB14, GREM2, GRTP1, GSTM1, GSTM5, GSTZ1, HAMP, HAO2, HDGF, HGF, HGFAC, HHIP, HLF, HMCN2, HMGCL, HNRNPM, HP, HPGD, HPR, HPS1, HPX, HRG, HSD17B13, HSD17B4, HSD17B6, IDO2, IFITM1, IGF1, IGF2, IGFALS, IL17RC, IL1RAP, INHBA, INHBE, INS-IGF2, KALRN, KAZN, KCNAB2, KCNH7, KCNJ8, KCNN2, KDM4B, KDM8, KLF12, KLRC1, KMO, KRT18, KRT7, KRTCAP3, KYAT3, LCAT, LCORL, LDHD, LEPR, LILRB5, LIME1, LIMS2, LIPC, LOC102724023, LOC102724652, LOC127933115, LRAT, LRCOL1, LTBP3, LY6E, LYRM1, MAMDC4, MARCO, MASP1, MASP2, MAT1A, MBIP, MBNL2, MEP1B, MERTK, MFAP4, MFSD2A, MID1, MME, MOGAT2, MRC1, MROH2A, MS4A1, MS4A6A, MST1, MT1E, MT1F, MT1G, MT1H, MT1M, MT1X, MT2A, MTFR1L, MTHFD1, MTHFD2L, MUC3A, MYEOV, MYO1B, MYOM2, NAAA, NADK, NAGK, NAT2, NAXD, NEU4, NFYC, NHERF2, NID1, NIT1, NOC2L, NPBWR1, NPY1R, NR1I2, NR1I3, NR3C1, NUP62, NXF3, OCIAD1, OGDHL, OIT3, ORM2, OXT, PBLD, PC, PCBP2, PCCA, PCCB, PCK1, PDE2A, PEBP1, PECR, PEPD, PER1, PGA3, PGA4, PGA5, PGLYRP2, PGM1, PHAF1, PHB1, PID1, PIGL, PKD2, PLG, PLGLB1, PLIN2, PLSCR4, PON3, POR, PRKCSH, PROZ, PRR5-ARHGAP8, PTGR1, RAB25, RAB38, RABGAP1L, RANBP3L, RBPMS, RDH16, RDH5, RETREG1, RGPD5, RIPOR3, RND3, RNF14, RPH3AL, SAA2-SAA4, SARDH, SCARA5, SDC1, SDF4, SDS, SDSL, SEC14L2, SEC23A, SELENOP, SELP, SERPINA1, SERPINA5, SERPING1, SHBG, SHLD2, SHMT2, SHROOM3, SIGLEC7, SLC16A4, SLC19A1, SLC22A1, SLC22A10, SLC22A7, SLC23A2, SLC25A18, SLC25A25, SLC25A3, SLC25A42, SLC25A47, SLC27A2, SLC27A3, SLC27A5, SLC28A1, SLC2A9, SLC35B1, SLC38A3, SLC39A14, SLC39A5, SLC41A2, SLC45A3, SLC51A, SLC6A12, SLC6A13, SLC7A5, SLCO1B3, SLCO2B1, SLCO4C1, SMIM24, SNRPA1, SOX5, SPART, SPATA6L, SPHK2, SPRY2, SPSB3, SRD5A2, SRPX, SSBP3, ST6GAL1, STAB2, STARD10, STEAP3, STX18, SULT1E1, TANGO6, TAT, TDO2, TF, TFPI, TFR2, TGFBI, THRSP, THSD4, TIAM1, TIMD4, TKFC, TM6SF2, TMBIM1, TMEM100, TMEM220, TMEM45A, TMPRSS2, TMPRSS6, TNK2, TSC22D1, TSPAN9, TTC36, UBXN11, UCK1, UGT2B10, UROC1, VTN, WDR18, WDR81, WNT2, XRCC5, YIF1A, ZBTB16, ZFP1, ZNF385B, ZNF444

Column: 40364_2023_554_MOESM4_ESM.xlsx-isoforms_switch-symbol
Caption: in HCC and HCC-NT. In total, 1566 genes exhibited significant isoform switching events (Fig. **S4**)  Supplementary Material 4
Genes (1455): A1CF, A2M, AARS1, ABAT, ABCA1, ABCB4, ABCC10, ABCC3, ABCC6, ABCD3, ABCD4, ABCG5, ABCG8, ABHD12, ABHD14A-ACY1, ABHD5, ABLIM3, ACACB, ACAD8, ACADM, ACAT2, ACBD4, ACBD5, ACD, ACIN1, ACMSD, ACOT12, ACOT13, ACOT2, ACOT7, ACOX1, ACOX2, ACOX3, ACP1, ACP5, ACP6, ACSF2, ACSL1, ACSL5, ACSM2A, ACSM2B, ACSS2, ACTN1, ACYP2, ADA2, ADAMTS13, ADAMTS2, ADCY10, ADGRA3, ADGRV1, ADIPOR2, ADK, ADPRHL1, ADSL, AFDN, AFF3, AFM, AFMID, AFP, AGFG2, AGPAT3, AGT, AGXT, AHNAK, AHSG, AIFM1, AIFM2, AIG1, AK3, AK4, AKNA, AKR1A1, AKR1C1, AKR1C2, AKR7A2, AKT2, AKTIP, ALAD, ALB, ALDH1A2, ALDH2, ALDH7A1, ALG11, AMBP, AMOTL1, AMT, AMY2B, ANAPC16, ANGEL1, ANK3, ANKRD36B, ANKRD46, ANKS1A, ANXA3, ANXA6, ANXA7, AOPEP, AOX1, AP1M2, AP3S2, APLP2, APMAP, APOA5, APOBEC3A, APOC1, APOL1, APOL3, APOM, ARFGAP2, ARHGAP29, ARHGAP35, ARHGAP45, ARHGEF10L, ARHGEF2, ARHGEF40, ARHGEF7, ARID1B, ARLN, ARMC6, ARMCX5-GPRASP2, ARRDC1, ARSD, ARSL, ARVCF, ASAH1, ASB9, ASCC1, ASGR1, ASGR2, ASMTL, ASPG, ASPH, ASPSCR1, ATF5, ATF7IP, ATF7IP2, ATG5, ATOX1, ATP13A3, ATP5F1B, ATP5MC3, ATP5ME, ATP6V0E2, ATP7B, ATXN7L1, AXIN2, B4GALT1, B4GALT2, B4GALT7, BAAT, BAD, BAG6, BAIAP2, BANP, BBOX1, BCKDK, BCL2L10, BCL3, BCLAF1, BDH1, BIN3, BLOC1S1, BMERB1, BMP1, BNIP2, BOK, BPHL, BSDC1, BTD, BZW1, C11orf52, C19orf12, C19orf47, C1QTNF6, C1R, C1S, C1orf21, C22orf39, C3, C4B, C4BPB, C6, C8G, CAAP1, CAB39L, CACNA1A, CAD, CALCOCO2, CALM1, CAMK2D, CAMK2N1, CAMSAP3, CAMTA2, CAP1, CAPG, CAPN8, CAPZA1, CAPZA2, CARHSP1, CARMIL3, CARS1, CARS2, CASP3, CBR4, CCDC106, CCDC12, CCDC126, CCDC150, CCDC25, CCDC47, CCDC50, CCDC57, CCDC88B, CCDC90B, CCL14, CCL24, CCM2, CCNB1IP1, CCNL1, CCNL2, CCZ1, CD14, CD163L1, CD36, CD38, CD44, CD74, CD79B, CD81, CD9, CDC25B, CDH2, CDH23, CDH5, CDHR5, CDK18, CDKN1B, CEACAM1, CEACAM6, CELF1, CELF4, CEP164, CEP290, CEP43, CEPT1, CERK, CERS4, CES1, CFAP251, CFAP298-TCP10L, CFAP410, CFDP1, CFH, CGGBP1, CGNL1, CHI3L1, CHID1, CHN2, CHPT1, CHRD, CHTF8, CIBAR1, CIDEB, CIPC, CLDND1, CLINT1, CLMN, CLPTM1L, CLPX, CLSTN3, CLU, CMBL, CMC1, CMC2, CMC4, CMTR2, CNDP2, CNIH1, CNN2, CNOT12, CNST, CNTLN, COA8, COL18A1, COL1A2, COMT, COMTD1, COPS7B, COQ4, COQ6, CORO7, COX10, COX19, CP, CPN2, CPNE2, CRAT, CRBN, CRCP, CREM, CRIP1, CRP, CRTC3, CRYL1, CRYZ, CSF3R, CSNK1A1, CSRNP1, CSTA, CSTF3, CTDSP1, CTIF, CTNND1, CTPS1, CTSB, CTSL, CTSS, CUL7, CXCL16, CYB561, CYB561A3, CYB5A, CYP17A1, CYP27A1, CYP2A7, CYP2C9, CYP2D7, CYP3A4, CYP4A22, CYP4F11, CYP4F12, CYP4F3, CYP4X1, CZIB, D2HGDH, DAB1, DAB2, DBI, DCAF11, DCAF6, DCBLD1, DCP1A, DCPS, DCUN1D4, DDB2, DDC, DDR1, DDT, DDX19B, DDX3X, DECR1, DENND1A, DENND2B, DENND2D, DERA, DERL2, DESI1, DGAT2, DGCR6L, DGCR8, DGKQ, DHCR24, DHRS3, DHRS4L2, DHX34, DHX58, DHX9, DLC1, DLK1, DNAJA1, DNAJB4, DNAJC19, DNAJC22, DNAJC8, DNASE1L3, DOCK6, DPH1, DPP9, DSG3, DTNBP1, DTX2, DUS3L, DUSP16, DXO, DYNC1LI2, DYNC2I2, DYNLT3, E4F1, ECE1, ECHDC2, EGFL7, EHBP1, EHHADH, EIF2S2, EIF4B, EIF4E2, EIF4G1, EIF5A, EIF6, EIPR1, ELAC2, ELF1, ELF2, ELN, ELP2, ELP5, EML1, EMP2, ENDOV, ENGASE, ENKD1, ENO1, ENOSF1, ENPP1, ENTPD5, ENTPD6, EOLA2, EPAS1, EPB41, EPB41L2, EPB41L5, EPHB1, EPHB6, EPHX1, EPN1, EPS8L2, EPS8L3, ERICH1, ERMARD, ESD, ESPN, ESR1, ESRP2, ETFA, ETNK2, EVA1C, EWSR1, EXD3, EXOC7, EXOSC7, F12, F13B, F2, F5, F7, FAAH2, FAH, FAHD2A, FAM13A, FAM185A, FAM193B, FAM20A, FANCC, FANCL, FARP2, FASTKD4, FBL, FBXO16, FBXO17, FBXO31, FBXO44, FBXO7, FBXW7, FCGBP, FCGR2B, FCRL6, FES, FETUB, FGB, FGG, FGGY, FH, FHIP1B, FIP1L1, FKBP1A, FKBP2, FLAD1, FLNA, FMO3, FN1, FNBP4, FOSL2, FOXA2, FOXN3, FOXP1, FPGS, FRA10AC1, FST, FUT3, FUZ, FYN, FYRD1, G3BP2, GABRP, GAK, GALNT18, GALNT3, GARNL3, GART, GAS2, GATA4, GATM, GBP2, GC, GCAT, GCDH, GCGR, GCKR, GCLC, GCNT1, GCOM1, GET1, GGACT, GGCT, GGT5, GHITM, GIMAP5, GINM1, GK, GLO1, GLUL, GLYAT, GLYCTK, GMDS, GMFG, GNAO1, GNG10, GNG12, GNG5, GNMT, GOLGA2, GOLGA8B, GPBP1, GPD1, GPI, GPLD1, GPR146, GPR176, GPRC5C, GPS1, GPX3, GPX4, GRAMD1C, GRAMD4, GRHL2, GRTP1, GSN, GSTK1, GSTM2, GSTO2, GSTZ1, GTF2H2, GTF2IRD2B, GTF3A, GUK1, GUSB, HAAO, HACL2, HADHB, HAL, HAO1, HAP1, HAUS8, HDAC6, HDDC2, HDGF, HDHD2, HDLBP, HELQ, HGD, HGSNAT, HHATL, HIBADH, HIBCH, HLCS, HLF, HM13, HMGB1, HMGCL, HMGN3, HNF4A, HNRNPC, HNRNPK, HNRNPM, HOGA1, HOOK2, HOXB6, HPCAL1, HPN, HPR, HPS1, HPS5, HPX, HS2ST1, HSD17B2, HSD17B6, HSPA12A, HSPA8, HSPE1-MOB4, HUWE1, HYAL1, HYI, IDH1, IFITM3, IFNAR1, IFT88, IGF2R, IGFBP2, IGSF1, IGSF23, IKBKG, IL11RA, IL13RA1, IL17RE, IL1B, IL1R1, IL1RAP, INF2, INHBA, INHBE, INPP1, INS-IGF2, INTS10, INTS6, IPO11, IPO4, IPPK, IQCJ-SCHIP1, IQSEC1, IRF2, ISOC2, ITGB2, ITIH1, ITIH2, ITIH3, ITIH5, ITPRID2, ITSN1, IVD, IWS1, JUP, KALRN, KANK1, KANSL3, KCNAB2, KCNK2, KDM2B, KDM4B, KDM4C, KDSR, KHK, KICS2, KIDINS220, KIF12, KIF17, KIF22, KIFC3, KLC4, KLF13, KLHL36, KMT2E, KRAS, KRT18, KRT7, KRT8, KRTCAP3, KTN1, KYAT3, KYNU, LAP3, LARP7, LAT2, LBP, LCAT, LCN12, LCORL, LCP2, LDHA, LDHB, LDLRAD4, LEPR, LGALS4, LGMN, LGR5, LGR6, LHPP, LIMS2, LIPC, LLGL2, LMBRD1, LMF1, LMNTD2, LMO7, LOC102724023, LOC127933115, LONRF3, LPIN1, LPIN2, LRP5, LRRC28, LRRC75B, LRRFIP2, LSP1, LSR, LSS, LTBP3, LTBR, LTV1, LUC7L2, LURAP1L, LY75-CD302, LYNX1, LYRM1, MACF1, MACROD1, MADD, MAFF, MALT1, MAP1LC3A, MAP1LC3B, MAPKAPK3, MARCHF5, MARCHF7, MARF1, MASP1, MASP2, MAT2A, MAX, MBIP, MBTPS1, MCEE, MCFD2, MCL1, MDK, MED16, MED24, MED31, MEP1A, METRN, METTL21A, METTL26, MFN2, MGAT1, MGLL, MGRN1, MGST1, MIA2, MIA3, MICAL3, MICALL2, MICU1, MICU2, MID1, MITF, MKNK1, MLIP, MLKL, MLPH, MLXIPL, MMADHC, MMP19, MOCS1, MOGAT2, MPST, MRC1, MRM2, MRPL23, MRPL34, MRPL43, MRPL46, MRTFA, MST1, MTA3, MTARC2, MTBP, MTCH2, MTFR1L, MTHFD2L, MTIF3, MTMR4, MTO1, MTSS1, MTUS1, MUTYH, MXI1, MYH11, MYLK, MYO15B, MYO18A, MYO1B, MYO5B, N4BP2L1, NAA60, NAAA, NADK, NAGK, NAMPT, NAP1L4, NAPA, NAPRT, NASP, NAV2, NAXD, NBPF1, NBPF10, NBPF12, NBPF14, NCALD, NCBP2, NCK1, NCKAP5, NCOA4, NCOA7, NCOR1, NDEL1, NDRG2, NDUFA5, NDUFA6, NDUFAF1, NDUFB8, NECAB2, NEK6, NEK9, NEXN, NFATC1, NFATC3, NFE2L1, NFE2L2, NFIX, NFYC, NGEF, NGLY1, NHEJ1, NHERF2, NID1, NINL, NIPA2, NIPSNAP1, NISCH, NIT1, NIT2, NKTR, NMD3, NNT, NOC2L, NOSTRIN, NOTCH4, NPEPPS, NPIPA9, NPL, NPR3, NPRL3, NQO2, NR1H4, NR1I2, NR1I3, NR3C1, NRDC, NSMCE1, NSUN4, NSUN6, NT5C2, NTHL1, NUDC, NUDT9, NUMA1, NUMB, NUP50, NUP62, NUSAP1, NXF1, OAS1, OAZ2, OBSL1, OCIAD1, OCIAD2, OGA, ONECUT1, OPA1, OPLAH, ORM2, ORMDL3, OSBPL6, OSBPL9, OSTF1, OXR1, OXSM, P4HA1, P4HB, PAAF1, PABPC4, PACSIN2, PAFAH1B1, PAH, PALM2AKAP2, PAM, PAPSS2, PARP9, PAWR, PC, PCBP4, PCCA, PCCB, PCDH1, PCDHA4, PCDHGA6, PCK2, PCMT1, PCNA, PCSK4, PCYT2, PDE4DIP, PDIA5, PDK2, PDXDC1, PEMT, PFKFB4, PFN2, PGAM5, PGCKA1, PGPEP1, PGRMC1, PHAF1, PHB1, PHB2, PHC2, PHF8, PHLPP1, PHPT1, PHYH, PHYHD1, PHYKPL, PI4KB, PICALM, PIGL, PIGP, PIGV, PIK3R4, PKD2, PKIB, PKIG, PKLR, PLA1A, PLA2G6, PLCG2, PLD1, PLEKHA4, PLEKHA6, PLEKHG3, PLEKHM2, PLGLB1, PLPBP, PLPP3, PLPPR2, PLSCR1, PLSCR3, PLTP, PLXNB1, PNN, PNPLA2, PNPLA3, PNPLA6, PNRC1, POFUT2, POLB, POLDIP3, POLR2C, POR, POU2AF1, PPA2, PPARA, PPARGC1A, PPFIBP1, PPFIBP2, PPIL4, PPM1A, PPP1R12B, PPP1R16A, PPP2R1B, PPP2R2A, PPP2R2D, PPP2R3C, PPP2R5C, PPP6R1, PRDX1, PRDX6, PRKAB1, PRKACB, PRKAG2, PRKCE, PRKCSH, PRKRA, PRMT2, PRMT7, PROC, PRODH2, PROSER2, PROX1, PRPF3, PRR13, PRR5-ARHGAP8, PRRG1, PRUNE2, PSD4, PSMA5, PSMB7, PSMD5, PSMF1, PTGR1, PTMA, PTMS, PTP4A1, PTPA, PTPN3, PTPN6, PTPN9, PTPRH, PTPRK, PTPRN2, PUS10, PWWP3A, PYCR2, PYGL, QPRT, QSOX1, R3HDM2, RAB11FIP4, RAB17, RAB18, RAB38, RAB5A, RABEPK, RABGAP1L, RAD23B, RAN, RANBP1, RAP1GAP, RAP2C, RAPGEF4, RARS1, RASA4B, RASL12, RBBP8, RBBP8NL, RBFOX2, RBL2, RBM15, RBM39, RBM47, RBMS1, RBPMS, RCAN1, RCL1, RCN3, RCOR3, RDH11, REEP4, REPS2, RER1, RETSAT, REXO2, RFTN1, RGL1, RGL3, RGN, RGPD5, RGS14, RIMOC1, RIPOR2, RNF123, RNF125, RNF130, RNF14, RNF185, RORA, RPL13, RPL22, RPL34, RPN2, RPRD1A, RPS29, RPS6KA1, RPS6KB1, RPUSD4, RTN4, RWDD2B, S100A1, SAP130, SAP18, SAR1A, SARDH, SAT2, SCAF11, SCAP, SCARB1, SCARB2, SCG5, SCNN1A, SCO1, SCP2, SCRN2, SDC1, SDCCAG8, SDF4, SDHA, SEC14L1, SEC14L2, SEC16B, SEC23A, SEC31A, SEC61A2, SECISBP2, SELENBP1, SELENOO, SELENOP, SELENOT, SEMA3E, SEPSECS, SEPTIN2, SEPTIN9, SERINC5, SERPINA10, SERPINA5, SERPINA7, SERPINC1, SERPINF1, SETD9, SF3B1, SF3B2, SF3B3, SFXN1, SFXN5, SGCE, SGF29, SGMS1, SH3BGRL, SH3D19, SHLD2, SHMT2, SHROOM3, SIDT1, SIDT2, SIK2, SIRT2, SIRT3, SIRT5, SKI, SKIC2, SLC12A7, SLC13A3, SLC16A1, SLC16A11, SLC17A1, SLC19A1, SLC20A2, SLC22A7, SLC23A1, SLC23A2, SLC25A10, SLC25A22, SLC25A25, SLC25A29, SLC25A3, SLC27A3, SLC28A1, SLC29A1, SLC2A2, SLC2A8, SLC2A9, SLC31A1, SLC35B1, SLC37A4, SLC38A10, SLC38A3, SLC39A14, SLC3A1, SLC43A3, SLC44A1, SLC45A3, SLC66A1, SLC66A2, SLC67A1, SLC6A1, SLC6A12, SLC6A13, SLC71A1, SLC7A5, SLC7A7, SLCO2B1, SLTM, SMAD3, SMARCE1, SMC5, SMCO4, SMIM12, SMPD1, SNAPC2, SNRNP70, SNRPA1, SNX5, SOCS6, SORBS1, SORBS2, SORBS3, SORD, SP110, SP140L, SPATA33, SPATA6L, SPG21, SPG7, SPHK2, SPIN3, SPON1, SPOP, SPP2, SPRY4, SPTBN1, SPTLC1, SREBF1, SREK1, SRPRA, SRRM2, SRRT, SRSF4, SRSF5, SS18, SSBP3, ST20-MTHFS, ST3GAL1, ST6GAL1, STAB1, STAMBPL1, STARD10, STAT2, STAT3, STAU1, STK40, STRADB, STX18, STX1A, STX4, SUCLA2, SULF2, SULT1A2, SUN1, SUN2, SUOX, SVOP, SYNE2, SYNE4, SYPL2, SYT7, TAB2, TACC1, TADA1, TAF15, TANK, TAPBP, TBC1D1, TBC1D14, TBC1D2, TBC1D24, TBC1D5, TBC1D9, TBC1D9B, TBPL1, TBX15, TBXAS1, TCAIM, TCEA1, TCEA2, TCF25, TCF7L2, TCTN1, TDRKH, TDRP, TELO2, TF, TFB1M, TFG, TFPI, TFR2, TGFBI, TGM2, THAP4, THNSL2, THOC1, THOP1, THYN1, TIA1, TIMP1, TIPE2, TK1, TK2, TKFC, TLCD4-RWDD3, TLN1, TM2D3, TM7SF2, TMBIM1, TMBIM6, TMC6, TMED1, TMED5, TMEM140, TMEM143, TMEM176A, TMEM176B, TMEM184A, TMEM205, TMEM254, TMEM53, TMEM59, TMEM63A, TMEM63B, TMEM91, TMEM94, TMOD1, TMPRSS4, TMPRSS6, TMX3, TNFRSF10C, TNFRSF14, TNK2, TNXB, TOLLIP, TOM1L1, TOMM6, TOP3B, TOX4, TP53I13, TPCN1, TPCN2, TPD52, TPK1, TPM1, TPM4, TPPP3, TPST2, TPX2, TRA2B, TRABD2A, TRAF7, TRAPPC5, TRAPPC9, TRIM15, TRIM41, TRMT13, TRMU, TRPM8, TRUB2, TSC22D1, TSC22D3, TSPAN1, TSPAN3, TSPAN6, TSPAN9, TST, TTC17, TTC19, TTC4, TTC8, TTPAL, TUBGCP2, TUBGCP5, TUFM, TUT1, TXLNA, TXNDC11, TYMP, UAP1, UBAP2L, UBB, UBD, UBE2B, UBE2D3, UBE2D4, UBXN11, UBXN8, UCK1, UFSP2, UGP2, UGT2B7, UHRF2, UMAD1, UNC5CL, UNKL, UPB1, UPK1B, UQCRC2, UROD, USH1C, USO1, USP13, USP18, USP30, USP47, VAMP2, VAV2, VDAC3, VKORC1, VPS13D, VTN, WAPL, WBP1L, WDPCP, WDR18, WDR44, WDR59, WDR72, WDR74, WDR75, WDR81, WLS, WNK2, WNT5B, XAB2, XAF1, XBP1, XDH, XPNPEP2, XRCC5, XYLB, YIF1A, YY1AP1, ZBED11, ZBTB20, ZC2HC1C, ZC3H14, ZCWPW1, ZDHHC16, ZEB2, ZFAND6, ZMIZ2, ZMYM6, ZNF197, ZNF385A, ZNF444, ZNF446, ZNF507, ZNF577, ZNF592, ZNF638, ZNF641, ZNF644, ZNF684, ZNF862, ZNG1B, ZNG1C, ZNG1E, ZNG1F, ZPLD1, ZRANB3, ZSCAN16
